Source: Rummagene, which extracts columns of genes from supplementary tables. Genes are given as human symbols even where the study used another organism, and not in the table's order.

Genes (5): GPX4, GC, DHODH, SCD, HYCC1
Column: main.nxml-Table_1-Cancer_type

Paper: PMC11414570
